Paper: PMC9838012
Source: Rummagene, which extracts columns of genes from supplementary tables. Genes are given as human symbols even where the study used another organism, and not in the table's order.

Column: 12859_2023_Article_5140.nxml--Unnamed_0
Caption: all positive and negative samples, and applied it to predict the unlabeled gene. Table **4**  Co-citer analysis of the top 30 genes predicted by MRNGCNVCANNR3C1EPHA2LRP1STAT1FOSRASA1HNF4ASP1CCL11KLF5CCL5LRP6ATF3FLT1HSPG2RUNX2IRAK1SHC1EPHA4TP53BP1FN1APOBMACF1HCN1INHBALYNPLCG2HOXA10NRP1
Genes (30): NR3C1, HOXA10, FN1, EPHA4, PLCG2, RUNX2, FLT1, ATF3, KLF5, CCL5, VCAN, APOB, SHC1, RASA1, LRP1, HCN1, LRP6, FOS, HSPG2, IRAK1, MACF1, INHBA, CCL11, TP53BP1, NRP1, SP1, STAT1, HNF4A, EPHA2, LYN
